Paper: PMC8953426
Gene lists read by software from the paper's tables and supplementary files (Rummagene). Names were converted to human gene symbols, whatever the organism studied; row order is not kept.

Column: genes-13-00506.nxml--Gene
Caption: genes was evaluated in the cells (in triplicates) using gene-specific primers (IDT, IL, USA) (**Table 1**)  Sequences of primers used for gene expression analysis (FP = Forward primer; RP = Reverse primer)18s rRNAGFAPNestinDoublecortinEAAT1EAAT2CA9VEGFPGK-1
Genes (5): GFAP, SLC1A2, VEGFA, SLC1A3, CA9
